Paper: PMC6402450
Gene lists read by software from the paper's tables and supplementary files (Rummagene). Names were converted to human gene symbols, whatever the organism studied; row order is not kept.

Column: EMMM-10-e8552-s008.xlsx-Sheet1-Unnamed_1
Caption: in adjacent codons in 21 genes in the extended set of 93 MSI CRCs (**Dataset EV6**)  Dataset EV6  Click here for additional data file
Genes (93): ADA2, ADCY7, AKAP17A, ALG1, ANKRD11, ARGFX, B4GALNT4, BMPR2, BRAF, BRWD3, C1orf94, CCDC47, CEP89, CLPB, CMTM2, CORIN, CRYBB1, CSPG4, CTCFL, CTNNB1, CYP4B1, DIDO1, DNAJB13, ENO3, ERG, FA2H, FAM209A, FCGBP, FLG2, HCN1, HECW1, HOXC6, IGF2R, IL4I1, JADE2, KCNQ4, KLHDC8A, KLHL6, KPNB1, LDHD, LINGO4, LRCH1, LRRCC1, MAU2, MAZ, MCPH1, MSX2, MUC17, MYH11, NAV1, NDNF, NME7, NSD2, NSMF, OR51T1, PCDHA6, PCDHB16, PGM5, PIK3AP1, PIK3CA, PLA2G12A, PLEKHG1, PLK1, PLXNB2, PRDM9, PROS1, RBMXL1, RER1, RNF213, RRP12, SASH1, SETBP1, SETD9, SIM1, SLC26A3, SLC36A1, SLC4A11, SLMAP, SMARCAL1, SPP2, SREBF1, SRRM2, SYT8, THEMIS2, TMEM80, TRIM48, TROAP, TTC21B, TUBGCP6, UBR5, ULK1, ZNF197, ZNF331

Column: EMMM-10-e8552-s008.xlsx-Sheet1-Unnamed_3
Caption: in adjacent codons in 21 genes in the extended set of 93 MSI CRCs (**Dataset EV6**)  Dataset EV6  Click here for additional data file
Genes (91): ADA2, ADCY7, AKAP17A, ALG1, ANKRD11, ARGFX, B4GALNT4, BMPR2, BRAF, BRWD3, C1orf94, CCDC47, CEP89, CLPB, CMTM2, CORIN, CRYBB1, CSPG4, CTCFL, CTNNB1, CYP4B1, DIDO1, DNAJB13, ENO3, ERG, FA2H, FAM209A, FLG2, HCN1, HECW1, HOXC6, IGF2R, IL4I1, JADE2, KCNQ4, KLHDC8A, KLHL6, KPNB1, LDHD, LINGO4, LRCH1, LRRCC1, MAU2, MAZ, MCPH1, MSX2, MUC17, MYH11, NAV1, NDNF, NME7, NSD2, NSMF, OR51T1, PCDHA6, PGM5, PIK3AP1, PIK3CA, PLA2G12A, PLEKHG1, PLK1, PLXNB2, PRDM9, PROS1, RBMXL1, RER1, RNF213, RRP12, SASH1, SETBP1, SETD9, SIM1, SLC26A3, SLC36A1, SLC4A11, SLMAP, SMARCAL1, SPP2, SREBF1, SRRM2, SYT8, THEMIS2, TMEM80, TRIM48, TROAP, TTC21B, TUBGCP6, UBR5, ULK1, ZNF197, ZNF331

Column: EMMM-10-e8552-s005.xlsx-Sheet1-Dataset_EV3_Mutations_in_the_discovery_set_of_36_NGS_samples_and_93_MiSeq_sequenced_samples_in_the_73_genes_validated_by_MiSeq_sequencing; EMMM-10-e8552-s005.xlsx-Sheet1-Unnamed_2; EMMM-10-e8552-s005.xlsx-Sheet1-Unnamed_19; EMMM-10-e8552-s004.xlsx-Sheet1-Unnamed_1; EMMM-10-e8552-s004.xlsx-Sheet1-Unnamed_3
Caption: data from the 73 MiSeq‐sequenced genes from the validation set of 93 MSI CRCs (**Dataset EV3**)  Dataset EV3  Click here for additional data file
Genes (73): ACTL6A, AMD1, ANXA5, ARL13B, ASCL4, ATF1, BRAF, CASP8, CCDC47, CDH8, CDKAL1, CEACAM19, CHRM1, CLVS1, CMTM2, COL10A1, CPA5, CREB3L4, CRYBB1, CTNNB1, CYP39A1, DCTN5, DRD4, DTX1, ENO3, EOGT, EPB41L3, EYA4, FMR1, FN3KRP, FOXN3, G3BP2, GDAP1L1, GLUL, GLYATL2, GPR108, HS3ST2, ING3, ITM2A, KCNJ5, KIT, LDHD, MAN1B1, MSGN1, NPL, OR1E1, OR1N1, PAK5, PAQR5, PEMT, PIK3CA, PLG, PNCK, PSMB6, RER1, RNF121, RPS6, SAE1, SLC36A1, SLC4A11, SLITRK4, SMARCB1, SPPL3, STK38L, TAOK3, TGFBR1, THRB, TMEM80, TRIM39, TSLP, URI1, WASF3, ZNF419

Column: EMMM-10-e8552-s006.xlsx-OncodriveFML_ranking-Dataset_EV4_A_Ranked_list_of_the_73_MiSeq_validated_genes_produced_by_OncodriveFML_based_on_SNV_changes_in_the_validation_set_of_93_MSI_CRCs; EMMM-10-e8552-s006.xlsx-OncodriveFML_ranking-Unnamed_1
Caption: MSI CRCs (Dataset EV3) (Mularoni et al, 2016). From the resulting ranking (OncodriveFML ranking; **Dataset EV4**)  Dataset EV4  Click here for additional data file
Genes (67): ACTL6A, AMD1, ANXA5, ASCL4, ATF1, BRAF, CASP8, CCDC47, CDH8, CDKAL1, CEACAM19, CHRM1, CLVS1, CMTM2, COL10A1, CPA5, CREB3L4, CRYBB1, CTNNB1, DCTN5, DRD4, DTX1, ENO3, EOGT, EPB41L3, EYA4, FMR1, FN3KRP, FOXN3, G3BP2, GDAP1L1, GLUL, GLYATL2, GPR108, HS3ST2, ING3, ITM2A, KCNJ5, KIT, LDHD, MAN1B1, MSGN1, NPL, OR1N1, PAK5, PEMT, PIK3CA, PLG, PNCK, PSMB6, RNF121, RPS6, SAE1, SLC36A1, SLC4A11, SLITRK4, SMARCB1, SPPL3, STK38L, TAOK3, TGFBR1, THRB, TRIM39, TSLP, URI1, WASF3, ZNF419

Column: EMMM-10-e8552-s006.xlsx-Final_ranking-Unnamed_1; EMMM-10-e8552-s006.xlsx-Final_ranking-Unnamed_2; EMMM-10-e8552.nxml--ENSG
Caption: MSI CRCs (Dataset EV3) (Mularoni et al, 2016). From the resulting ranking (OncodriveFML ranking; **Dataset EV4**)  Dataset EV4  Click here for additional data file
Genes (57): ACTL6A, AMD1, ASCL4, BRAF, CASP8, CCDC47, CDH8, CDKAL1, CHRM1, CLVS1, CMTM2, COL10A1, CPA5, CREB3L4, CRYBB1, CTNNB1, DRD4, DTX1, ENO3, EOGT, EPB41L3, EYA4, FMR1, FN3KRP, FOXN3, G3BP2, GDAP1L1, GLUL, GPR108, HS3ST2, ING3, ITM2A, KCNJ5, KIT, LDHD, MAN1B1, MSGN1, NPL, OR1N1, PAK5, PEMT, PIK3CA, PLG, PNCK, SLC36A1, SLC4A11, SLITRK4, SMARCB1, STK38L, TAOK3, TGFBR1, THRB, TRIM39, TSLP, URI1, WASF3, ZNF419

Column: EMMM-10-e8552.nxml--Gene; EMMM-10-e8552-s009.xlsx-Sheet1-Unnamed_2
Caption: also in the MiSeq data: BRAF, CORIN, CTNNB1, KLHL6, PCDHB16, PIK3CA, PLEKHG1, PROS1, SLC36A1, SPP**2**  Summary of the hot spots identified. Information on the hot spots that contained additional mutations in the MiSeq sequencing dataBRAFCTNNB1CORINKLHL6PCDHB16PIK3CAPLEKHG1PROS1SLC36A1SPP2TROAP
Genes (11): BRAF, CORIN, CTNNB1, KLHL6, PCDHB16, PIK3CA, PLEKHG1, PROS1, SLC36A1, SPP2, TROAP

Column: EMMM-10-e8552-s009.xlsx-Sheet1-Unnamed_4
Caption: observed in this effort and our previous study were similar and are shown in **Dataset EV7**  Dataset EV7  Click here for additional data file
Genes (10): BRAF, CORIN, CTNNB1, KLHL6, PIK3CA, PLEKHG1, PROS1, SLC36A1, SPP2, TROAP
